Source: Rummagene, which extracts columns of genes from supplementary tables. Genes are given as human symbols even where the study used another organism, and not in the table's order.

Genes (6): PBX1, KAT2B, CYP1B1, SERPING1, RGS1, ELOVL7
Column: 41598_2021_Article_84909.nxml--Study_N
Caption: ELVOL7 and BMP6 remained significantly down-regulated in responders relative to non-responders after correction (Table **2**)  Confirmation of candidate genes previously associated with anti-TNF response using RNA-seq analysis23531ELOVL7BMP6CD177EPSTI1GPR84ODC1ENDOD1IFIT3IFI6RGS153831MX1IFI44IFI44LSERPING1IFI35IRF7IFIT1

Genes (7): IRF7, MICA, IFI6, ARHGEF12, IL18R1, GCLC, IFI44
Column: 41598_2021_Article_84909.nxml--Phenotype

Genes (8): IFI35, HP, BTN3A2, TREM1, MMD, FMN1, EPSTI1, PF4
Column: 41598_2021_Article_84909.nxml--Genes

Genes (10): CCR2, RAVER2, MX1, CD177, RNF11, IFI44L, ODC1, CA2, IFITM1, BMP6
Column: 41598_2021_Article_84909.nxml--Unnamed_3

Genes (10): CCL7, CD300E, CADM2, WARS1, IL33R, GZMB, IFIT1, GPR84, MME, DHRS9
Column: 41598_2021_Article_84909.nxml--Unnamed_4

Genes (7): PCYT1B, RFC1, IFIT3, ENDOD1, CCL4, S100A12, MAP1LC3B
Column: 41598_2021_Article_84909.nxml--Unnamed_5

Genes (17): RGS1, ODC1, ENDOD1, IFIT3, IRF7, CD177, IFI6, IFI44L, ELOVL7, MX1, GPR84, IFIT1, IFI35, IFI44, EPSTI1, BMP6, SERPING1
Column: 41598_2021_Article_84909.nxml--Entrez_ID

Paper: PMC7970911
